Paper: PMC7268304
Gene lists read by software from the paper's tables and supplementary files (Rummagene). Names were converted to human gene symbols, whatever the organism studied; row order is not kept.

Column: 13000_2020_981_MOESM1_ESM.xlsx-Sheet1-Gene
Caption: cancer-related genes. As a result, four somatic mutations (TP53 c.880G > T: p.E294*; TERT c.-**1**)  Additional file 1. The 102 somatic mutations and corresponding signaling pathway in the tubular carcinoma component of the gallbladder carcinoma
Genes (66): ALOX12B, ARID1A, ARID1B, ARID2, AXIN1, BARD1, BCORL1, BCR, BRD3, CASP8, CDH1, CEBPA, CIC, CYP2D6, DNMT1, DOT1L, EPHA5, ERCC2, ERCC3, FANCF, FLT4, GATA1, GATA2, GATA3, GNA13, GNAQ, GRM3, HGF, HNF1A, IGF1R, IGF2, IRS2, KDM5A, KDM5C, KEAP1, KMT2B, KMT2D, LATS2, MAGI2, MAP2K2, MAPK1, MAPK4, MED12, MYC, NF1, NOTCH3, PAK5, PAX8, PIK3R2, PLK2, POLE, PRDM1, RANBP2, RASA1, RBM10, SMO, SOCS1, SOX10, SOX9, TBX3, TCF7L1, TERT, TET1, TP53, WT1, ZNF217

Column: 13000_2020_Article_981.nxml--Gene
Caption: cancer-related genes. As a result, four somatic mutations (TP53 c.880G > T: p.E294*; TERT c.-**1**)  Shared gene alterations of the undifferentiated and tubular components in the undifferentiated gallbladder carcinomaUndifferentiatedCCND1TP53TERTARID2CDH1
Genes (5): ARID2, CCND1, CDH1, TERT, TP53
